Source: Rummagene, which extracts columns of genes from supplementary tables. Genes are given as human symbols even where the study used another organism, and not in the table's order.

Genes (56): ABCB1 ABCG2 AKT1 ALDH3B2 ANKRD44 APC BCL2 BNIP3 BRAF BST1 BTG1 CDK14 CINP CLEC4E CTPS2 CYP2C18 DNER DPYD EGF EGFR ENTPD5 ERAP2 ERCC1 GABRR1 GSTM1 GSTP1 GSTT1 HGD HIF1A HYAL1 ITPA KRAS KRT18 MLH1 MMRN1 MTHFR MYC NOTCH1 PARP1 PKM PROM2 PSAP REPS1 RNF180 RRM1 SLC4A4 SOD1 STK17A TERT TGFB1 TP53 TYMS UCK1 VEPH1 VNN1 WNT1
Column: mmr-24-04-12360.nxml--Gene
Caption: primers for the conserved region and specific targets were selected and are shown in **Table II**  Primers used for expression analysisVEPHERCC1SLC4A4HYAL1VNN1ANKRD44PROM2DNERBTG1CTPS2ITPAENTPD5MLH1PARP1UCK1DPYDTYMSIL-23RRNF180C70rf44GABRR1CYP2C18ALDH3B2HGDCLEC4EERAP2MTHFRGSTP1GSTT1GSTM1MMRN1CINPBRAFKRASBNIP3PSAPAPCABCG2ABCB1NFKBAKT1TGFB1TERTBST1STK17ANOTCH1MEG3TP53PKM2WNT1RRM1KRT18EGFHIF1AREPS1MYCCDK14EGFRBCL2SOD1

Paper: PMC8383037
